Source: Rummagene, which extracts columns of genes from supplementary tables. Genes are given as human symbols even where the study used another organism, and not in the table's order.

Genes (15): ALK, BRAF, CCR5, CYP1A2, CYP2C19, CYP2C9, CYP2D6, DPYD, EGFR, G6PD, IFNL3, TNFRSF8, TPMT, UGT1A1, VKORC1
Column: fphar-03-00002.nxml--Gene_marker
Caption: have made significant progress or got stuck with a few examples was proposed (Groenen, **2**)  Examples of pharmacogenomic targets with therapeutic recommendationsIL28B5q ChromosomeALKBRAFCCR5CD30Cholinesterase geneCYP1A2CYP2C19CYP2C9CYP2D6DPDEGFRER receptorG6PDHer2/neuHLA-B*1502HLA-B*5701LDL receptorNAT1/NAT2Ph ChromosomePML/RARαRh genotypeTPMTUGT1A1VKORC1

Paper: PMC3261432
